Source: Rummagene, which extracts columns of genes from supplementary tables. Genes are given as human symbols even where the study used another organism, and not in the table's order.

Genes (8): TLR1, TLR10, TLR2, TLR3, TLR4, TLR5, TLR6, TLR9
Column: 40560_2016_Article_147.nxml--TLR_subtype
Caption: of TNFα 100 ng/mL by an inner control of actin mRNA (Tables 3 and **4**)  mRNA expression after TNF stimulation in human umbilical vein endothelial cellATG5ATG8ATG12c-FOSc-JunERK1FADDILAK1ILAK2ILAK4MAPK14MyD88p62p65RIPKSTAT3TLR2TLR4TAK1TNFRSF1AULK1

Genes (11): ATG12, ATG5, FADD, JUN, MAPK14, MAPK3, STAT3, TLR2, TLR4, TNFRSF1A, ULK1
Column: 40560_2016_Article_147.nxml--Unnamed_0

Paper: PMC4804493
